Paper: PMC8294966
Gene lists read by software from the paper's tables and supplementary files (Rummagene). Names were converted to human gene symbols, whatever the organism studied; row order is not kept.

Column: BMRI2021-5540877.nxml--Gene_name
Caption: (YWHAZ). All samples were analyzed in triplicate. The list of primers is mentioned in **Table 2**  Lists of primers used in RT-qPCROCT4SOX2NANOGFABP4LPLPPARγRunx2OPN (osteopontin)ON (osteonectin)YWHAZ
Genes (7): FABP4, POU5F1, LPL, YWHAZ, NANOG, PPARA, SOX2
